Paper: PMC11740461
Gene lists read by software from the paper's tables and supplementary files (Rummagene). Names were converted to human gene symbols, whatever the organism studied; row order is not kept.

Column: 13058_2024_Article_1955.nxml-Table_2-CpG
Genes (17): SH3PXD2A TSPAN15 TMC3 TMEM132C ELAC1 AHCYL2 ECM1 KCNS3 ESYT2 PPM1L TDRD10 DVL1 DNM2 ACLY HOXD9 MZF1 PRAC2

Column: 13058_2024_1955_MOESM1_ESM.docx-0-Unnamed_2
Genes (19): AHCYL2 ACLY TDRD10 DNM2 ELAC1 ZNF154 ESYT2 ECM1 TMEM132C TGFBRAP1 TSPAN15 PPM1L TMC3 DVL1 KCNS3 MZF1 PRAC2 HOXD9 SH3PXD2A

Column: 13058_2024_1955_MOESM1_ESM.docx-2-Gene
Genes (14): AHCYL2 ESYT2 KCNS3 TSPAN15 DNM2 MZF1 DVL1 SH3PXD2A ACLY ELAC1 ECM1 PPM1L TGFBRAP1 TMC3
